Paper: PMC10999699
Gene lists read by software from the paper's tables and supplementary files (Rummagene). Names were converted to human gene symbols, whatever the organism studied; row order is not kept.

Column: main.nxml-Table_3-Gene_Name
Genes (19): ALB, BRMS1L, NUP205, RHBDD1, GPC4, CHD9, MUC5B, EPB41L4B, MTDH, SMTN, BRCA2, CMTM6, COL1A1, COQ3, FBN1, WHRN, CPE, MGST1, ENAH

Column: mmc1.docx-1-Primers1
Genes (13): SMAD2, SMAD3, TGFBR2, TGFB2, BRCA1, RAD51, FANCD2, TGFB1, TGFBR1, PALB2, FBN1, ATR, BRCA2
